Paper: PMC7070602
Gene lists read by software from the paper's tables and supplementary files (Rummagene). Names were converted to human gene symbols, whatever the organism studied; row order is not kept.

Column: molecules-25-00851.nxml--Sample
Caption: diabetes were chosen. Description of NDs examined in the present work is given in **Table 5**  Examined nutritional drinks (NDs)ND1ND2ND3ND4ND5ND6ND7 aND8
Genes (6): MT-ND1 MT-ND2 MT-ND3 MT-ND4 MT-ND5 MT-ND6
